Paper: PMC4288173 (part 3 of 3)
Gene lists read by software from the paper's tables and supplementary files (Rummagene). Names were converted to human gene symbols, whatever the organism studied; row order is not kept.

Column: supp_gku1278_nar-02107-v-2014-File010.xlsx-Down_in_All_Samples-Unnamed_3
Caption: SUPPLEMENTARY DATA
Genes (604): ABCD1 ABHD11 ABRAXAS1 ABTB2 ABTB3 ACAD11 ACTA2 ACTR2 ADAMTS1 ADCK1 ADGRG2 ADGRL1 ADI1 AGAP3 AGPAT2 AGTRAP AIF1L AIFM2 ALDOA ALYREF AMACR ANXA11 AOPEP AP1S2 AP5S1 APCDD1 ARF3 ARID5A ARRB1 ASAH1 ASB13 ASF1B ASNS ASRGL1 ASTN2 ATF5 ATF7 ATOH8 ATP5MC1 ATP6V0E2 AVEN B4GALNT1 B9D1 BACE1 BAG2 BARX2 BAX BCAS4 BCCIP BCL2L13 BFSP1 BIN1 BOLA2 BORCS5 BORCS8 BRD3OS BTN3A2 BZW2 C11orf96 C15orf40 C19orf47 CA12 CA2 CALML4 CAPN5 CAPNS1 CBARP CBR3 CBS CBX6 CCDC167 CCDC3 CCDC32 CCDC69 CCDC71 CCDC8 CCDC85B CCDC86 CCDC92 CCDC97 CCNH CD276 CDC42EP2 CDH23 CDKN3 CEBPB CENPM CENPS-CORT CFAP300 CHAC1 CHCHD10 CHCHD4 CHMP6 CHRNA5 CHST14 CHST7 CISD3 CITED1 CLBA1 CLMB CLN5 CMBL CMTM7 CNNM2 CNTFR COA4 COCH COL26A1 COL9A3 COLEC12 COMMD1 COMMD3 COMMD9 CPLANE2 CPT1C CREG1 CRLF1 CRYL1 CSF1 CTBP2 CTNNBIP1 CTNS CTSB CTXN1 CXCL12 CYB561A3 CYB561D2 CYB5D2 CYREN CYSRT1 DCPS DCTPP1 DEF8 DEPP1 DESI1 DET1 DFFA DIAPH1 DLL3 DLX1 DLX3 DLX4 DNPH1 DOHH DOLK DRC8 DRC9 DTD2 DUSP18 DYNC2LI1 EARS2 EBP ECE2 ECHDC1 EDEM2 EFCAB11 EFNB3 EGLN3 EHD3 EIF4EBP1 EIF4EBP3 ELOVL6 ELP6 EMB EME2 EMILIN2 EMILIN3 ENDOD1 ENHO ENTREP3 EPHA8 EPN1 ETFB ETV4 ETV5 EXD2 EXOSC3 EXTL2 EYA4 FAAP100 FADD FAM110A FAM89B FAR2 FBXO22 FBXO44 FGF11 FKBP5 FLI1 FLYWCH2 FOXD2 FOXO4 FUOM FUS FXYD6 FZD9 GALNT16 GAREM2 GATA2 GBA1 GBGT1 GCLM GDF11 GDPGP1 GEMIN7 GINS2 GINS4 GLA GLMP GLRX GM2A GMPR GNB1L GPATCH4 GPN2 GPR146 GPR153 GPR160 GPR162 GPRC5B GPX3 GSTZ1 GYPC H1-10 H2AX HAND1 HAX1 HEY2 HIBADH HIBCH HMGCL HMOX1 HNRNPAB HOMEZ HOXB13 HOXB6 HOXB9 HOXC5 HOXC8 HS1BP3 HS3ST3A1 HSD17B6 HSPA12A HSPB8 HTRA3 IARS1 ID1 ID4 IDH2 IFNAR2 IFT27 IGF2BP2 IGFLR1 INHBB IQCK IQSEC2 IRAK1BP1 ISG20L2 ITPK1 JMJD4 KCNAB2 KCNC4 KCNG1 KCTD1 KCTD17 KDELR3 KDM1B KLHDC9 KLHL22 KPNB1 KRIT1 LACTB2 LAMB1 LAMTOR1 LAYN LBX1 LDB1 LENG9 LHPP LIAT1 LIMD2 LIMK1 LNP1 LOXL1 LRP10 LRRC20 LRRC34 LRRC61 LRTOMT LY6E LYRM1 MAFA MAGIX MANBAL MARCKSL1 MARS2 MARVELD1 MAVS MEAK7 MED20 MED28 MED29 MEF2B MESP2 METTL1 METTL13 METTL23 MFSD11 MFSD12 MIEN1 MIMS2 MMAB MMACHC MMP17 MOCS1 MOXD1 MRPL43 MRPS12 MRPS25 MRRF MTFP1 MTFR1 MTHFSD MXRA7 MYBBP1A MYC MYH14 MYO1D NAA40 NDUFAF3 NEIL2 NFATC1 NHERF1 NHERF2 NIT1 NKAIN1 NKX2-2 NLRX1 NME5 NOG NOL3 NOP9 NPL NPTX2 NQO1 NREP NRN1 NRSN2 NRTN NUDT16 NUDT18 NUDT7 NUPR1 NXPH4 OAF OGG1 OIP5 OPA3 OPN3 ORAI1 ORMDL2 OSCP1 OSGEPL1 OTUD5 OXLD1 PAICS PANX2 PAQR8 PCK2 PCYT1B PDE3B PDGFB PDLIM2 PDX1 PECR PEF1 PELI3 PEMT PEX10 PEX19 PGF PGLS PHYH PIERCE1 PIGM PIGN PIGU PIGV PIN1 PIR PITPNC1 PKIG PLAC1 PLEKHB1 PLLP PLOD2 PLPP7 PLPPR2 POLL POLR3D PPIC PPP1R14C PPP1R3F PPP2R2C PRAF2 PRDX2 PRKAR1B PRMT6 PRPS1 PRRX2 PRTFDC1 PSAT1 PSENEN PSMD1 PTGES2 PTGR3 PTP4A3 PYCR3 QPRT RABL6 RAMP1 RANBP1 RARA RARG RASL11A RBM19 RBP4 RCC2 REEP6 REX1BD RFLNB RGP1 RGS16 RGS20 RHBDD2 RHBDL3 RITA1 RNASEK RNF122 RNF26 RNF41 RNFT2 RPE RPL39L RPP40 RPS26 RPS6KL1 RPUSD1 RRP36 RRS1 RTL8B RWDD2B S100A4 SALL2 SAPCD2 SCLY SDHC SEC22B SEC31A SENP3 SERPINE2 SETD6 SHLD1 SHMT1 SIGMAR1 SIL1 SLC10A4 SLC16A13 SLC16A2 SLC19A1 SLC1A1 SLC1A3 SLC1A5 SLC25A10 SLC25A43 SLC25A45 SLC29A4 SLC2A6 SLC30A6 SLC35A4 SLC35B2 SLC38A10 SLC38A6 SLC43A2 SLC50A1 SLC6A9 SLC7A8 SLIT2 SMIM12 SMIM29 SMOC1 SMUG1 SNAI1 SNAPC3 SNRNP27 SNX33 SOBP SORD SPATA33 SPC24 SPG21 SPHK1 SPRYD4 SPSB2 SPSB4 SRD5A3 SRSF9 ST3GAL3 ST6GALNAC3 STEAP3 STOX1 STX17 SUGCT SUMF2 SUOX SUSD3 SYNDIG1 SYNGR1 SYT17 TAX1BP3 TBX3 TCF3 TESC TEX19 THAP8 THTPA TIGD5 TIMCC TIMM10 TIRAP TLCD1 TM9SF1 TMEM106C TMEM130 TMEM132A TMEM138 TMEM150A TMEM171 TMEM177 TMEM214 TMEM218 TMEM222 TMEM223 TMEM230 TMEM234 TMEM256 TMEM266 TMEM37 TMEM51 TMEM53 TMEM8B TMEM97 TMEM98 TMT1B TNFSF9 TOMM22 TOX2 TP53I11 TPGS1 TPGS2 TPMT TRAPPC5 TRIB1 TRIB2 TRNP1 TROAP TSACC TSEN15 TSPAN18 TSPAN31 TSPAN9 TST TTLL1 TUBA4A TUBB2B TUBGCP4 TWIST2 TYSND1 URM1 UROS USB1 USF1 VAC14 VAX1 VAX2 VCF2 VDAC1 VDAC2 VMP1 VPS25 WARS1 WIPF1 WNT10B WT1 XXYLT1 ZC3H10 ZDHHC14 ZDHHC24 ZDHHC3 ZNF358 ZNF76 ZNHIT2 ZNRD2 ZP3

Column: supp_gku1278_nar-02107-v-2014-File010.xlsx-Up-Regulated_Genes-Total
Caption: SUPPLEMENTARY DATA
Genes (1154): AACS AARSD1 ABCA2 ABCA3 ABCC10 ABCD4 ABI1 ABTB1 ACADS ACADVL ACAP3 ACBD5 ACD ACOT9 ACOX1 ACSL3 ACSS2 ACTR1B ACY1 ACYP1 ADCY6 ADGRG6 ADNP ADPRM AFTPH AGAP1 AGO1 AGO2 AGRN AHR AJUBA AK3 AKAP10 AKAP11 AKAP13 AKAP9 ALDH16A1 ALG13 ALPL AMPD2 ANK3 ANKMY2 ANKRD13D ANKRD16 ANKRD50 ANKRD52 ANKRD6 ANKZF1 ANXA3 AP1G2 AP2A1 AP5Z1 APAF1 APBA3 APBB1 APBB2 APBB3 APC APLP1 AQR ARAP1 ARFGEF2 ARHGAP17 ARHGAP19 ARHGAP32 ARHGAP33 ARHGAP42 ARHGAP5 ARHGAP8 ARHGEF10L ARHGEF2 ARHGEF9 ARID4A ARID4B ARID5B ARL5B ARMC8 ARMCX1 ARMCX5 ARMCX6 ASCC3 ASH1L ASL ATAD5 ATE1 ATF7IP ATF7IP2 ATG2A ATG4A ATL2 ATL3 ATM ATP11B ATP13A3 ATP5F1D ATRN ATRX ATXN3 ATXN7 AUTS2 AZIN1 B3GNT2 BACH1 BBX BCAM BCKDHA BCL11A BDNF BDP1 BECN1 BICC1 BICRA BLTP3B BMP4 BPTF BRAF BRCA2 BRD10 BRD9 BRF1 BROX BTN2A2 C12orf76 C1orf198 C1orf50 C1orf54 C20orf141 C21orf91 C22orf39 C4orf33 CABIN1 CABYR CACNB3 CACTIN CAD CALCOCO1 CAMK2N2 CAMSAP1 CAMSAP3 CAPRIN2 CARD10 CARS1 CASK CASKIN2 CASP4 CASP8 CASP8AP2 CAV2 CAVIN1 CBX7 CCBE1 CCDC126 CCDC150 CCDC18 CCDC57 CCDC61 CCDC66 CCDC91 CCDC93 CCN1 CCNDBP1 CCP110 CCS CCSER2 CD109 CD24 CD44 CD55 CDC25C CDC42EP3 CDH13 CDK11A CDK11B CDK14 CDK5R1 CDK5RAP3 CELF2 CEMIP2 CENATAC CEP152 CEP250 CEP295 CEP350 CEP43 CEP97 CES3 CFAP251 CHD2 CHD3 CHD8 CHFR CHIC1 CHKA CHKB CHML CHN1 CHPF CHTF18 CHTOP CIAO2A CIT CLASP1 CLASP2 CLCN2 CLCN6 CLIP1 CLK1 CLK2 CLOCK CLSPN CNN1 CNN2 CNTRL CNTROB COL12A1 COQ8B CORO1B CPEB4 CPSF1 CPSF4 CPT1B CRAMP1 CREB3L2 CREB3L4 CREBRF CRIM1 CRY2 CSNK1G3 CSPP1 CSTF3 CTDSPL CTDSPL2 CTSL CUL2 CUL7 CXorf38 CYRIB CYTH3 DALRD3 DCAF17 DDAH1 DDX11 DDX39A DDX41 DDX49 DENND2B DENND4A DEPDC5 DERL3 DGAT1 DICER1 DLC1 DLG1 DMKN DMPK DNAJB14 DNAJB9 DNAJC21 DNAJC3 DNMT1 DNMT3A DOCK7 DPP8 DPYSL4 DRC4 DROSHA DSTYK DTX3 DYRK1A DYRK1B EDA EEIG2 EGFR EIF2AK3 EIF2B4 ELAPOR2 ELF1 ELFN2 ELL2 ELMO2 ELMOD3 ENO2 ENOX1 ENTPD4 EP300 EPB41L5 EPHA4 ERBB2 ERC1 ERCC2 ERCC6 ERLIN1 ESCO1 ESPL1 ETV3 EXOC6B EZH1 F11R FAAH FADS3 FAM111B FAM114A1 FAM120C FAM135A FAM184A FAM193A FAM76A FANCD2 FANCE FANCG FBF1 FBXL6 FBXO11 FBXO33 FBXO34 FBXO38 FBXW11 FBXW7 FCHO2 FCSK FDXR FEM1C FGFR2 FHIP1B FHIP2A FIBP FICD FKBP11 FLII FLNA FLNC FLT1 FLT3LG FMR1 FN1 FN3K FNBP1L FNDC3B FNIP1 FOXJ3 FOXN3 FOXRED1 FRS2 FSD1L FSTL3 FTH1 FUBP1 FXR1 FYTTD1 G2E3 G3BP2 GAA GAB2 GABPB1 GADD45A GALK1 GALT GATAD2B GCA GCC2 GCH1 GDAP1 GEN1 GFUS GGA3 GGT7 GIGYF1 GINS3 GIT2 GLIS2 GLIS3 GMCL1 GNA13 GNG11 GOLGA4 GON4L GORAB GOSR1 GPATCH2L GPATCH8 GPBP1 GPC1 GPR107 GPR108 GPRC5A GPRIN1 GRAMD4 GRIPAP1 GRK2 GSPT2 GTF2E1 GTF2IRD1 GUSB H1-0 H2BC12 HACE1 HAUS8 HBA1 HDAC1 HDAC10 HECA HECTD2 HECTD3 HEG1 HELZ HID1 HIP1R HIPK1 HIPK3 HIVEP1 HLTF HMG20B HMGN3 HMGXB4 HNRNPA1L2 HNRNPH2 HOOK1 HOOK2 HSD11B1L HSF2 HSPB1 HYOU1 IFI27L2 IFT74 IGSF1 IL11RA IL18BP IL32 ILK IMMP1L IMPACT ING3 INO80 INPP5B INPP5E INTS1 INTS11 INTS2 INTS6 INVS IPO13 IPO4 IQGAP3 IRAK4 IRF7 ITPRIPL2 ITSN2 JARID2 JAZF1 JDP2 JMJD1C JMJD7 JMY JRK JRKL KAT6A KATNAL1 KCTD9 KDM5A KDM6B KIAA0232 KIF13B KIF16B KIF20B KIF23 KIFC2 KIFC3 KITLG KLC2 KLC3 KLC4 KLF4 KLHL11 KLHL36 KMT2E KPNA5 KRT17 L1CAM LAMA5 LAMB2 LARP1B LATS1 LCAT LEPR LETM2 LETMD1 LFNG LIF LIFR LIG1 LIG4 LIME1 LIMK2 LIMS1 LIMS2 LINS1 LLGL1 LMBRD2 LNPEP LONP1 LOXL4 LPIN3 LPXN LRIF1 LRIG2 LRP6 LRRC1 LRRC45 LRRC8A LRSAM1 LSR LTBP1 LUC7L3 LUZP1 LYPD6 LYSMD1 MAFG MAGED4B MAGEH1 MAGI3 MAN2A1 MAN2B1 MAP1LC3C MAP3K13 MAP3K15 MAP3K2 MAP3K4 MAP3K7 MAP4K2 MAPK11 MAPK7 MAPK8 MAPK8IP2 MAPK8IP3 MAST2 MATN2 MBNL1 MBOAT7 MCM3AP MCM9 MCOLN1 MCRS1 MED12 MED13 MED15 MED23 METTL25B METTL26 MFGE8 MGA MGAT4B MGRN1 MIB1 MIB2 MIER1 MLF1 MMS19 MOB1B MPND MPP3 MPRIP MRM1 MRPL33 MRTFB MSTO1 MTF1 MTMR3 MTUS1 MTX3 MXD1 MYADM MYBL1 MYEF2 MYL5 MYNN MYO1C MYO5A MYO9A MYO9B MYOF MYORG N4BP2 N4BP2L2 NAA35 NADK NADK2 NAPB NAPRT NAV2 NBPF15 NCAPH2 NCOA1 NCOA6 NCSTN NECAP1 NECAP2 NEDD4L NEK7 NF1 NF2 NFAT5 NFE2L2 NFKB2 NFKBIB NHLH2 NHLRC3 NIF3L1 NIPBL NKTR NME1-NME2 NPNT NPPB NPRL2 NR1H3 NR2C2 NR3C1 NR6A1 NSD1 NSD3 NSMAF NTF3 NTN4 NUAK1 NUF2 OAS3 OBSL1 OCLN ODF2L OGFRL1 OPA1 OSBPL3 OTUD3 OXR1 OXSR1 P2RX5 P3H1 P4HA2 P4HTM PABPC1L PABPC4L PAIP1 PALB2 PALLD PAN2 PANK3 PARD3 PARP6 PAWR PAX3 PBRM1 PCF11 PCNT PCSK7 PDCD10 PDE4DIP PDGFC PDIA5 PDLIM7 PDPK1 PDPR PDS5B PER3 PFKL PHACTR2 PHF20L1 PHF6 PHF7 PHF8 PHIP PHLDB1 PHLPP2 PHTF2 PHYKPL PI4KA PIDD1 PIEZO1 PIH1D1 PIK3CA PIK3R2 PILRB PITPNM1 PKN3 PLCB1 PLCB3 PLCL2 PLD2 PLEKHA3 PLK2 PLXNA3 PLXNB2 PLXND1 PNISR PNKP POLD1 POLG PPARGC1B PPFIA3 PPHLN1 PPIG PPM1A PPM1M PPP1R12A PPP1R12C PPP1R13L PPP1R1C PPP2R3A PPP4R1 PPP6R2 PRAG1 PRDM2 PRICKLE1 PRKAA1 PRKAA2 PRKAB2 PRKAG2 PRKCD PRKCSH PRKCZ PRKD2 PRMT2 PRMT7 PROK2 PROSER1 PRPF40B PRR11 PRR14L PRR5-ARHGAP8 PSD3 PSMD10 PTAR1 PTPN23 PTPN4 PURB PYGO1 RAB23 RAD17 RAD54L2 RALGPS1 RANBP6 RASA1 RASA2 RASAL2 RASGEF1A RASSF1 RASSF8 RB1CC1 RBAK RBBP6 RBL1 RBM12B RBM15 RBM34 RBM5 RBM6 RC3H1 RC3H2 RDM1 RECK RECQL4 RECQL5 REEP3 RERE RESF1 REST REV1 REV3L RFNG RFX7 RFXANK RHBDF1 RHBDF2 RIC1 RICTOR RIF1 RIPOR1 RLF RLN2 RMND5B RNF103 RNF123 RNF145 RNF19A RNF19B RNF216 RNF31 RNF38 RNPC3 RNPEPL1 RO60 RPS6KA1 RRAGB RRM2B RSBN1 RSF1 RSRC1 RSRP1 RTEL1 RTL8A RTN2 RTN4R RUFY1 RUNX1 RUNX1T1 RUNX2 RWDD1 RWDD3 S100A13 S100PBP SALL3 SAMD4A SAMD8 SAMTOR SAP130 SARM1 SARS2 SAXO6 SBF1 SBNO1 SBNO2 SCAMP5 SCFD1 SCML2 SCRIB SDC4 SEC24A SEC24D SECISBP2L SELENBP1 SENP7 SERTAD2 SETD2 SETD4 SETMAR SFI1 SGK1 SGMS2 SGO2 SGSM3 SH2B3 SH3BP2 SHARPIN SIDT2 SIK3 SIN3A SIPA1 SIPA1L1 SKIL SLC11A2 SLC12A4 SLC26A11 SLC2A3 SLC30A7 SLC35D1 SLC37A3 SLC38A3 SLC41A3 SLC44A2 SLC4A2 SLC4A7 SLC75A1 SLF2 SLTM SLX1B SLX4IP SMAD3 SMAD7 SMARCA1 SMARCA2 SMC5 SMG1 SMOX SMPD4 SMTN SMURF1 SMURF2 SMYD3 SNRK SNX5 SOCS5 SOCS7 SOD2 SON SORT1 SP100 SP3 SPATA20 SPIN4 SPIRE2 SPOPL SPTAN1 SREBF1 SRGAP2 SRPRA SRSF11 SRSF6 SSH2 STAG1 STAG2 STARD4 STAT3 STK3 STRIP1 STRN3 STX2 STXBP2 STXBP6 SUGP2 SULT4A1 SURF1 SUSD1 SWT1 SYBU SYCP2L SYDE2 SYNGR3 SYNJ2 SYP SYPL1 SYVN1 TAB3 TAF1C TAF3 TAGLN TANC2 TAOK1 TASP1 TBC1D12 TBC1D17 TBC1D2B TBL1XR1 TCEA2 TCEAL1 TCEAL9 TCF12 TCF20 TCF25 TCIRG1 TEAD4 TEF TENT2 TESK1 TET1 TFRC TGFB1I1 TGFBR2 TGFBR3 THOC6 THUMPD2 TIAL1 TIGD7 TIPARP TJP1 TLCD5 TLK1 TLN1 TMC6 TMCC1 TMEM116 TMEM120A TMEM128 TMEM129 TMEM131L TMEM178A TMEM209 TMEM25 TMEM63A TMEM94 TNFRSF10B TNFRSF19 TNNC1 TNRC6A TNRC6B TNS3 TONSL TOP1MT TP73 TPM1 TPPP TRAF3IP2 TRAF7 TRIM13 TRIM23 TRIM58 TRIQK TRPC4AP TSC2 TSPAN4 TTC23 TTC27 TTC28 TTC32 TTK TUB TUBB3 TUBG2 TUBGCP6 TUG1 TUT7 TWSG1 TXNIP UAP1L1 UBE2D1 UBE2D3 UBE2Q2 UBR1 UBR2 UBXN6 UGCG UHMK1 ULK1 ULK3 UPF2 URI1 USE1 USP19 USP20 USP31 USP8 USPL1 VAMP2 VCPIP1 VGLL4 VLDLR VPS28 VPS50 WDR18 WDR24 WDR44 WDR47 WDR62 WDR76 WDR81 WDR83 WIPI1 WWP2 XIAP XPO4 XRCC1 XRN1 YJEFN3 YJU2B YOD1 YPEL2 ZBED11 ZBED8 ZBTB17 ZBTB21 ZBTB34 ZBTB38 ZBTB43 ZBTB5 ZC3H12A ZDBF2 ZDHHC17 ZEB2 ZFAND6 ZFHX3 ZFP28 ZFP30 ZFP62 ZFP82 ZFPM2 ZFR2 ZFYVE1 ZFYVE27 ZKSCAN2 ZKSCAN5 ZMAT3 ZMYM2 ZMYM5 ZMYND8 ZNF107 ZNF112 ZNF12 ZNF136 ZNF14 ZNF180 ZNF182 ZNF184 ZNF189 ZNF197 ZNF2 ZNF202 ZNF211 ZNF224 ZNF229 ZNF254 ZNF266 ZNF267 ZNF268 ZNF273 ZNF276 ZNF28 ZNF280B ZNF280C ZNF292 ZNF317 ZNF329 ZNF331 ZNF365 ZNF37A ZNF419 ZNF436 ZNF441 ZNF462 ZNF468 ZNF473 ZNF484 ZNF493 ZNF502 ZNF507 ZNF510 ZNF518A ZNF518B ZNF529 ZNF551 ZNF559 ZNF562 ZNF564 ZNF568 ZNF605 ZNF607 ZNF608 ZNF613 ZNF614 ZNF615 ZNF628 ZNF638 ZNF644 ZNF646 ZNF652 ZNF675 ZNF678 ZNF692 ZNF700 ZNF721 ZNF726 ZNF75A ZNF77 ZNF776 ZNF780A ZNF789 ZNF79 ZNF800 ZNF816 ZNF823 ZNF92 ZNFX1 ZNRF3 ZRSR2 ZSCAN12 ZSCAN29 ZSWIM8 ZWINT

Column: supp_gku1278_nar-02107-v-2014-File010.xlsx-Up-Regulated_Genes-Cytoplasmic
Caption: SUPPLEMENTARY DATA
Genes (88): ACTR1B AGAP1 AGO2 AGRN ARAP1 ARHGEF2 ATE1 ATF2 ATF7IP ATP13A2 BGLAP BRD9 BZW1 CDH13 CENATAC CHFR CITED2 CPSF1 CYTH3 DDX39A DMTF1 EDIL3 ELF1 ESPL1 FBXO38 FEM1B FLII FLNA G3BP2 GALT GNPTG GTF2A1 H1-0 HACD2 HEG1 HIF1A HIPK1 HLTF HNRNPH2 HYOU1 INPP5E IQGAP3 ITGB1 LLGL1 MADD MAP4K2 MAPK8 MED15 MED23 NEDD4L NEK7 NPPB PALLD PAX3 PDE4DIP PDP1 PI4KA PILRB PKN3 PLCB3 POLD1 POLG RANBP6 RBM15 RIC1 RNF38 SCML2 SEC24A SGSM3 SLC25A24 SNX5 SP100 STK3 STRIP1 SUGP2 SYVN1 TCF12 TNS3 TONSL TP73 TRAF7 UGCG USP20 VPS28 WDR24 XRCC1 ZBTB17 ZNF451

Column: supp_gku1278_nar-02107-v-2014-File010.xlsx-Up_in_All_Samples-Up_In_Total_Cytoplasmic
Caption: SUPPLEMENTARY DATA
Genes (71): ACTR1B AGAP1 AGO2 AGRN ARAP1 ARHGEF2 ATE1 ATF7IP BRD9 CDH13 CENATAC CHFR CPSF1 CYTH3 DDX39A ELF1 ESPL1 FBXO38 FLII FLNA G3BP2 GALT H1-0 HEG1 HIPK1 HLTF HNRNPH2 HYOU1 INPP5E IQGAP3 LLGL1 MAP4K2 MAPK8 MED15 MED23 NEDD4L NEK7 NPPB PALLD PAX3 PDE4DIP PI4KA PILRB PKN3 PLCB3 POLD1 POLG RANBP6 RBM15 RIC1 RNF38 SCML2 SEC24A SGSM3 SNX5 SP100 STK3 STRIP1 SUGP2 SYVN1 TCF12 TNS3 TONSL TP73 TRAF7 UGCG USP20 VPS28 WDR24 XRCC1 ZBTB17

Column: supp_gku1278_nar-02107-v-2014-File010.xlsx-Up_in_All_Samples-Up_In_Cytoplasmic_Nuclear
Caption: SUPPLEMENTARY DATA
Genes (79): ACTR1B AGAP1 AGO2 AGRN ARAP1 ARHGEF2 ATE1 ATF2 ATF7IP BZW1 CDH13 CENATAC CHFR CPSF1 CYTH3 DDX39A DMTF1 ELF1 ESPL1 FBXO38 FEM1B FLII FLNA G3BP2 GALT GNPTG GTF2A1 H1-0 HEG1 HIF1A HIPK1 HLTF HNRNPH2 HYOU1 INPP5E IQGAP3 ITGB1 LLGL1 MAP4K2 MAPK8 MED15 MED23 NEDD4L NEK7 NPPB PALLD PAX3 PDE4DIP PI4KA PILRB PKN3 PLCB3 POLD1 POLG RANBP6 RBM15 RIC1 SCML2 SEC24A SGSM3 SLC25A24 SNX5 SP100 STK3 STRIP1 SUGP2 SYVN1 TCF12 TNS3 TONSL TP73 TRAF7 UGCG USP20 VPS28 WDR24 XRCC1 ZBTB17 ZNF451

Column: supp_gku1278_nar-02107-v-2014-File010.xlsx-Up_in_All_Samples-Unnamed_3
Caption: SUPPLEMENTARY DATA
Genes (69): ACTR1B AGAP1 AGO2 AGRN ARAP1 ARHGEF2 ATE1 ATF7IP CDH13 CENATAC CHFR CPSF1 CYTH3 DDX39A ELF1 ESPL1 FBXO38 FLII FLNA G3BP2 GALT H1-0 HEG1 HIPK1 HLTF HNRNPH2 HYOU1 INPP5E IQGAP3 LLGL1 MAP4K2 MAPK8 MED15 MED23 NEDD4L NEK7 NPPB PALLD PAX3 PDE4DIP PI4KA PILRB PKN3 PLCB3 POLD1 POLG RANBP6 RBM15 RIC1 SCML2 SEC24A SGSM3 SNX5 SP100 STK3 STRIP1 SUGP2 SYVN1 TCF12 TNS3 TONSL TP73 TRAF7 UGCG USP20 VPS28 WDR24 XRCC1 ZBTB17

Column: supp_gku1278_nar-02107-v-2014-File010.xlsx-Export_Candidates-Unnamed_3
Caption: SUPPLEMENTARY DATA
Genes (351): ACAA1 ACACA AEN AHCYL1 AHI1 AIFM1 AKAP12 AKIP1 AKT2 AMD1 AMDHD2 ANAPC5 ANTKMT AP1M2 AP3M2 ARB2A ARFRP1 ARHGAP17 ARL4A ARL5A ARL8A ARMCX2 ASPM ATG16L1 ATP6V1H ATRIP BAIAP2 BAZ1A BCAT1 BCL2L1 BNIP3L BORCS7 BPTF BRCA1 BRD7 BRF1 BTBD1 C1orf216 C2CD4C C2orf68 C5orf24 CAMK2G CAMTA2 CARS1 CBFB CBR4 CCDC12 CCDC181 CCDC88A CCNC CCND2 CCNQ CD59 CDC16 CDC25C CDC42BPA CDK10 CDYL CENPF CEP112 CERT1 CHD3 CLK1 CLSPN CNN2 CNTLN COMT COP1 CORO7 CRCP CREBZF CTBP1 CTDSPL CWF19L1 CYP2R1 DAGLB DCAF4 DDX49 DEK DHODH DIDO1 DMAP1 DMKN DNAJC12 DNAJC2 DNAJC25 DPF1 DPY19L3 DTNA DUS3L DUSP10 EDRF1 EED EEIG1 EIF2AK2 ELP2 ENKD1 EPN2 ERCC4 ERP29 ESF1 EXOSC7 FAAP20 FAM24B FAM8A1 FANCA FBXO28 FLCN FOCAD FPGS FRS3 FTSJ1 FYN GATAD1 GCC1 GKAP1 GNAI2 GNL3L GOLGB1 GPR137 GPSM1 GRPEL2 GSTK1 GUK1 HAUS6 HBQ1 HDAC11 HEATR3 HES4 HEXD HIP1 HNRNPH3 HNRNPUL2 HSF2 HUS1 HYAL3 HYI IDE IFT122 IFT81 ILRUN IMMP1L INF2 ING1 ING4 INPP5F KANSL3 KAZN KCTD6 KIF21A KIF3B KLC1 KLF6 KMT5B KRAS KTN1 KYAT1 LAMTOR2 LAMTOR3 LARP7 LIMD1 LLGL2 LYRM7 MAPK14 MAPKAPK5 MCRS1 MECR METTL16 METTL25B METTL26 MIEF2 MKI67 MON1A MORN4 MRPS21 MSMO1 MTNAP1 MTRFR MXD3 MYO18A NASP NCOR1 NDUFV1 NECAP2 NEK1 NEMF NENF NFKBIB NFRKB NNT NSRP1 NSUN5 NT5C ODR4 OSGEP P2RX5 PABPN1 PARG PARL PARP2 PCBP4 PCMTD2 PDCD7 PET100 PHKG2 PIK3R3 PLD3 PMS1 PNMA8A PNPLA4 PNPT1 PNRC2 POGK POGZ POU2F1 PPCS PRMT1 PRR14L PRR5 PSMC3IP PSMC4 PSMD10 PSMG3 PURA RAB11FIP1 RAB24 RAB34 RABAC1 RAD1 RAD51 RANGRF RAPH1 RASSF7 RBM4 RBM41 RBMS1 RDH13 RDM1 RELL2 RFXANK RFXAP RIOK1 RNF14 RNF40 RPLP0 RRBP1 RSBN1L RUFY1 RUNDC1 RWDD1 SCRN2 SEH1L SGPL1 SIKE1 SIRT7 SKA1 SLC1A4 SLC25A25 SLC25A39 SLC27A5 SLC36A4 SLC39A3 SLTM SMAD5 SMC6 SMG6 SNX14 SNX15 SP1 SPCS3 SPPL2B SRGAP2 SRSF11 SRSF4 STRN4 STX10 SUMF1 SYNCRIP SYNJ2BP TBC1D5 TCF4 TFDP2 TFPT TGFBR1 TGIF1 THAP3 THAP6 THUMPD1 TM2D3 TMEM106B TMEM116 TMEM134 TMEM216 TMEM50B TNIP2 TOPORS TP53I13 TRIM33 TRIOBP TRPC4AP TTC13 TTF1 TXNRD2 TXNRD3 TYW3 UBE3A UCHL5 UGGT1 UQCC6 UROD UTP14C UTP23 VCF1 VMA21 WDR19 WDR20 WDR26 WDR35 WDR89 XIAP XPA YAF2 YIF1B YY2 ZBED5 ZC3H8 ZFAT ZFHX4 ZHX1 ZKSCAN5 ZNF106 ZNF138 ZNF185 ZNF195 ZNF226 ZNF239 ZNF24 ZNF260 ZNF268 ZNF3 ZNF324 ZNF337 ZNF480 ZNF512 ZNF530 ZNF586 ZNF644 ZNF655 ZNF83 ZNF853 ZSCAN32

Column: supp_gku1278_nar-02107-v-2014-File011.xlsx-Nuclear_Down-Osinalde_Analysis-Down; supp_gku1278_nar-02107-v-2014-File011.xlsx-Total_Down-Osinalde_Analysis-Down
Caption: SUPPLEMENTARY DATA
Genes (145): ABHD14B ACOT13 ACP1 ACTB ADA AHNAK AIF1L AKR1A1 ARMC10 ASH2L BABAM2 BAIAP2 BOLA3 BTF3 C18orf21 CAPN15 CC2D1A CCDC92 CDK5R1 CDT1 CEBPA CENPT CIAO2A CLMN CMTM3 COG8 CORO2A COX5A CRYZ CTXN1 DAZAP2 DDX41 DPY19L1 EDC3 EIF2S2 ELOVL7 ENSA ERCC2 ERCC6 EXOC7 FAM131B FAR2 FARP1 FBXO17 FOXK2 FUZ GART GBA1 GFUS GNL3L GOSR2 GPR180 GRB10 HGS HMGN5 HNRNPU HOXB2 HPS1 HSPA4 HSPH1 INTS12 IPO5 JADE3 JAK1 KCNJ12 KCTD15 LEF1 LGTN LIMCH1 LRRC4B LSM4 LYPLA2 MAGED1 MIDN MIMS2 MKS1 MRC2 MRPL33 MRPL34 MYB NACAD NETO2 NIP7 NIPSNAP1 NOLC1 NUDT16 NUDT5 OSBPL10 PCCB PCGF1 PDE4A PEBP1 PHF2 PLEKHG5 PMP22 POLR3K PRPS1 PSIP1 PXMP2 RASL10A RCC2 RFX2 RPL5 S100PBP SCOC SCP2 SDC4 SDHD SEC13 SKP2 SLC25A22 SLC45A3 SNRNP25 SPATS2L SRPK1 STX12 SUMO2 SUMO3 TAF1A TAMM41 TBL2 TCF25 TCF3 THBS4 TM9SF4 TMA7 TOMM70 TPD52L2 TPGS2 TRMT5 TUBE1 UBE2E3 UBXN6 UPF3A USP28 USP48 VPS36 WDR13 WRAP73 XBP1 XKRX YWHAZ ZCCHC3 ZNF148 ZNF3

Column: supp_gku1278_nar-02107-v-2014-File011.xlsx-Nuclear_Down-Both
Caption: SUPPLEMENTARY DATA
Genes (26): ACOT13 AIF1L BABAM2 BOLA3 CCDC92 COG8 CTXN1 ENSA EXOC7 FAR2 GART GBA1 HOXB2 LRRC4B MIMS2 NIPSNAP1 NUDT16 PDE4A PRPS1 PSIP1 RCC2 SDHD TBL2 TCF3 THBS4 TPGS2

Column: supp_gku1278_nar-02107-v-2014-File011.xlsx-Total_Down-Both
Caption: SUPPLEMENTARY DATA
Genes (16): AHNAK AIF1L CCDC92 CTXN1 ENSA FAR2 FBXO17 GBA1 MIMS2 NUDT16 PRPS1 RCC2 SLC25A22 TCF3 THBS4 TPGS2

Column: supp_gku1278_nar-02107-v-2014-File011.xlsx-Nuclear_Up_Down-Osinalde_et_al
Caption: SUPPLEMENTARY DATA
Genes (341): ABHD14B ABL2 ACOT13 ACOX1 ACP1 ACTB ADA ADGRA2 ADGRV1 AGL AHNAK AIF1L AIMP1 AIMP2 AKR1A1 ALYREF ANKRD33B ANXA11 AP5M1 ARFIP1 ARK2N ARMC10 ARMC8 ASF1B ASH2L ASPM ASXL3 ATAD2 ATF6 ATP5F1E B4GALT6 BABAM2 BAIAP2 BIRC5 BOLA3 BPTF BRINP3 BTF3 C18orf21 C1GALT1C1 C22orf23 C3orf18 C4orf33 C6orf89 CAPN15 CASK CC2D1A CCDC50 CCDC66 CCDC92 CDK5R1 CDK8 CDKN1A CDT1 CEBPA CENPP CENPT CEP85L CFAP20 CGRRF1 CIAO2A CLMN CLTA CMTM3 CNOT10 COG8 COL18A1 COL9A3 CORO2A COX5A CPPED1 CPSF6 CRAMP1 CRYZ CSNK1D CSRNP3 CTXN1 DAZAP2 DDHD2 DDX41 DDX52 DHCR7 DHRS2 DISC1 DPY19L1 DYRK2 EAF1 ECT2 EDC3 EIF2S2 ELOVL7 ENDOD1 ENSA ERCC2 ERCC6 ESYT2 EXOC7 EXOC8 EXTL2 FAM131B FAM241A FANCC FAR2 FARP1 FBXO17 FBXO7 FCGR2B FLVCR1 FNDC3A FOXK2 FRAS1 FUZ GART GATAD1 GBA1 GFM2 GFUS GLDC GLIS3 GLO1 GLUD1 GNL3L GOLM2 GOPC GOSR2 GOT1 GPR180 GRB10 GSTT2 HGS HMGN5 HNRNPLL HNRNPU HOXB2 HPS1 HSPA4 HSPH1 INTS12 IPO5 IRS2 JADE3 JAK1 KCNJ12 KCNJ8 KCTD15 KIAA1191 KIF13B KLHL15 KLHL42 KNSTRN KRT32 LARP4B LEF1 LGTN LHFPL2 LIMCH1 LIMS1 LONP2 LRRC4B LSM4 LTA4H LYPLA2 LYRM1 MAGED1 MIDN MIF MIMS2 MKS1 MMS22L MORF4L1 MRC2 MRPL33 MRPL34 MRPL35 MRPL39 MRPL49 MRPL58 MSRB3 MSX2 MTDH MTRFR MYB MYO6 NACAD NCOR2 NDC80 NDUFA5 NETO2 NFKB1 NFYC NGLY1 NIN NIP7 NIPAL3 NIPSNAP1 NOLC1 NOTCH2 NRAS NSD2 NUCB2 NUDT16 NUDT5 OAT OSBPL10 PAG1 PANK3 PARN PARPBP PBK PCCB PCGF1 PDCD10 PDE4A PDSS1 PEAK1 PEBP1 PGAP1 PHF2 PIGX PLCH1 PLEKHG5 PMP22 POC5 POLR3K PPP1R3F PRKAB2 PRPS1 PSIP1 PXDN PXMP2 QPCT QTMAN RAB18 RAB5A RANBP1 RANBP10 RAP2C RASL10A RBL1 RBM34 RC3H1 RCC2 RDH14 RFK RFX2 RIOX2 RNF139 RPL5 RPP14 RPS10 RPS20 RPTOR S100PBP SCOC SCP2 SCYL2 SDC4 SDHD SEC13 SEC61A2 SELENOT SEMA3E SIK3 SIL1 SKA2 SKP2 SLC19A2 SLC25A22 SLC35F2 SLC45A3 SLC7A6OS SNRNP25 SPATS2L SRF SRPK1 STX12 STX5 SUGT1 SUMO2 SUMO3 TAF1A TAMM41 TANC2 TANK TARDBP TBL2 TCF25 TCF3 TCOF1 THBS4 TM9SF4 TMA7 TMED8 TMEM167A TMEM245 TMEM255A TMEM33 TMEM87B TMT1A TOMM70 TOR1AIP2 TOR1B TPD52L2 TPGS2 TRMT5 TSEN2 TUBE1 TUFT1 TYW1 UBAC1 UBE2E3 UBE2W UBXN6 UPF3A USP28 USP48 UTP23 VCF1 VDAC2 VPS13A VPS36 WASHC4 WDR13 WRAP73 XBP1 XKRX YWHAZ ZCCHC3 ZDHHC7 ZFAT ZHX3 ZNF107 ZNF138 ZNF148 ZNF177 ZNF239 ZNF256 ZNF280B ZNF3 ZNF527 ZNF597

Column: supp_gku1278_nar-02107-v-2014-File011.xlsx-Nuclear_Up_Down-Both
Caption: SUPPLEMENTARY DATA
Genes (138): ABL2 ACOT13 ACOX1 AGL AIF1L AKR1A1 ALYREF ANKRD33B ANXA11 ARK2N ARMC8 ASF1B ASPM ATAD2 ATF6 BABAM2 BAIAP2 BOLA3 BPTF CAPN15 CASK CC2D1A CCDC50 CCDC66 CCDC92 CDK5R1 COG8 COL9A3 CRAMP1 CTXN1 DDHD2 DDX41 EAF1 ECT2 ENDOD1 ENSA ERCC2 ERCC6 ESYT2 EXOC7 EXOC8 EXTL2 FANCC FAR2 FLVCR1 GART GATAD1 GBA1 GFUS GLIS3 GNL3L GPR180 GRB10 HOXB2 IRS2 KLHL15 KNSTRN LIMS1 LRRC4B LYRM1 MAGED1 MIMS2 MKS1 MORF4L1 MRPL39 MSRB3 MSX2 MTRFR MYO6 NDC80 NIN NIPAL3 NIPSNAP1 NUCB2 NUDT16 PANK3 PDCD10 PDE4A PGAP1 PLEKHG5 PPP1R3F PRKAB2 PRPS1 PSIP1 QPCT RAB18 RAB5A RANBP1 RBL1 RBM34 RC3H1 RCC2 RNF139 RPTOR S100PBP SCYL2 SDC4 SDHD SEC61A2 SIK3 SIL1 SLC7A6OS SPATS2L SRF TAF1A TANC2 TBL2 TCF25 TCF3 THBS4 TMEM245 TMEM255A TMEM87B TOR1B TPGS2 TSEN2 TUFT1 TYW1 UBAC1 UBE2W UBXN6 USP48 UTP23 VCF1 VDAC2 VPS36 WASHC4 ZFAT ZHX3 ZNF107 ZNF138 ZNF148 ZNF239 ZNF256 ZNF280B ZNF3 ZNF527 ZNF597
